Gene lists read by software from the paper's tables and supplementary files (Rummagene). Names were converted to human gene symbols, whatever the organism studied; row order is not kept.

Genes (11): SPP1 IBSP BGLAP GAPDH FABP4 HIF1A BCL6 ARNT2 USP7 RUNX2 SIM2
Column: 223_2025_Article_1407.nxml-Table_1-Gene_name

Genes (10): TRAF4 USP7 AHR TAX1BP3 SIM2 NPAS4 SH3GL2 BCL6 EPAS1 HIF1A
Column: 223_2025_Article_1407.nxml-Table_2-Interactor

Paper: PMC12274243
